Source: Rummagene, which extracts columns of genes from supplementary tables. Genes are given as human symbols even where the study used another organism, and not in the table's order.

Genes (9): C12orf57, C2, C3, C4A, C5, C6, C7, C9, SUPT20H
Column: v1.xml-Table_2-Isolate

Paper: PMC13671490
